Paper: PMC9999536
Gene lists read by software from the paper's tables and supplementary files (Rummagene). Names were converted to human gene symbols, whatever the organism studied; row order is not kept.

Column: 12957_2023_Article_2952.nxml--Predictive_proteins
Caption: patients for immunohistochemistry. We selected three key proteins of the PI3K-Akt signaling pathway, including ErbB**2**  Correlation between predictive proteins and neuroendocrine differentiation+GRB2−PIK3R1mTorErbB1 (EGFR)ErbB2PPP2R1AAKT3FSHBFSHRTSHBGH
Genes (7): AKT3, FSHB, FSHR, GRB2, PIK3R1, PPP2R1A, TSHB
